Paper: PMC11649655
Source: Rummagene, which extracts columns of genes from supplementary tables. Genes are given as human symbols even where the study used another organism, and not in the table's order.

Column: Table1.xlsx-Sheet3-FDR_Result
Genes (68): ACP1 APOB BDH2 BIRC2 BOLA1 C1GALT1C1 C1QTNF1 C1R CD200 CD27 CDH17 CHCHD10 CHST15 COL10A1 CST1 DCUN1D5 DEAF1 DHRS9 DLL1 DVL2 ENPEP EPHA4 EPHB4 ERP27 FABP2 FAM177A1 FGR FJX1 FOLH1 FTMT GFRA2 GLTPD2 GPC3 HRG IGF1R IL23R IL2RB ING4 ISG15 JAG1 JAKMIP3 KRT19 L1CAM LGALS1 LRRN1 LTBP4 LTF MAP2K4 NDST1 NRP1 NXPH2 PCSK9 PCYOX1 PHGDH PLOD2 PSME1 PTPN4 S100A16 SHH SRA1 STOML1 SYT5 THSD1 TPST2 TRIM3 UBXN4 USP25 VPS29

Column: Table1.xlsx-Sheet4-Unnamed_1
Genes (5): BDH2 C1R PSME1 TPST2 VPS29
